Paper: PMC9599265
Source: Rummagene, which extracts columns of genes from supplementary tables. Genes are given as human symbols even where the study used another organism, and not in the table's order.

Column: biomolecules-12-01368.nxml--MMP_Subtypes
Caption: are cell- or tissue-specific enzymes that are not routinely synthesized under specific conditions [18,19] (**Table 1**)  Matrix metalloproteinase (MMP) subtypes and substratesCollagenases [20,21,22]MMP-8MMP-13Gelatinases [20,23,24]MMP-9Stormelysins [20,25,26]MMP-10MMP-11Membrane-type MMPs [20,27]MMP-15MMP-16MMP-17MMP-24MMP-25Metalloelastases [20,26,28]MMP-19MMP-20MMP-28Other MMPs [20,26,29]MMP-26
Genes (11): MMP10 MMP13 MMP15 MMP16 MMP17 MMP20 MMP24 MMP26 MMP28 MMP8 MMP9
